Paper: PMC3145754
Source: Rummagene, which extracts columns of genes from supplementary tables. Genes are given as human symbols even where the study used another organism, and not in the table's order.

Column: pone.0022733.s014.doc-0-Gene; pone.0022733.s015.doc-0-Gene
Caption: asterisks. A full report of the analysis can be viewed in Tables S1, S2, **S3**  Notch Array. Changes in LIM1899 gene expression with overexpression of LGR5.(DOC)  Click here for additional data file
Genes (43): ADAM10 ADAM17 AXIN1 CBL CCND1 CCNE1 CD44 CDC16 CDKN1A CFLAR CHUK CTNNB1 DLL1 DTX1 EP300 ERBB2 FOS FOSL1 FZD1 FZD2 FZD3 FZD4 FZD6 FZD7 GBP2 GLI1 GSK3B HDAC1 HES1 HEY1 HEYL HOXB4 HR IFNG IL17B IL2RA JAG1 JAG2 KRT1 LFNG LMO2 TLE5 VEGFD

Column: pone.0022733.s014.doc-0-Gene_1; pone.0022733.s015.doc-0-Gene_1
Caption: asterisks. A full report of the analysis can be viewed in Tables S1, S2, **S3**  Notch Array. Changes in LIM1899 gene expression with overexpression of LGR5.(DOC)  Click here for additional data file
Genes (42): B2M CCN4 HPRT1 KAT2B LRP5 MAP2K7 MFNG MMP7 MYCL NCOR2 NEURL1 NFKB1 NFKB2 NOTCH1 NOTCH2 NOTCH3 NOTCH4 NR4A2 NUMB PAX5 PDPK1 POFUT1 PPARG PSEN1 PSEN2 PSENEN PTCRA RFNG RPL13A RUNX1 SEL1L SH2D1A SHH SMO SNW1 STAT6 STIL SUFU TEAD1 TLE1 WNT11 ZIC2

Column: pone.0022733.s012.doc-0-Gene
Caption: are indicated by asterisks. A full report of the analysis can be viewed in **Tables S1**  Wnt Array. Changes in LIM1899 gene expression with upregulation of LGR5.(DOC)  Click here for additional data file
Genes (44): APC AXIN1 BCL9 BTRC CCND1 CCND2 CCND3 CSNK1A1 CSNK1D CSNK1G1 CSNK2A1 CTBP1 CTBP2 CTNNB1 CTNNBIP1 CXXC4 DAAM1 DIXDC1 DKK1 DVL1 DVL2 EP300 FBXW11 FBXW2 FGF4 FOSL1 FOXN1 FRAT1 FRZB FSHB FZD1 FZD2 FZD3 FZD4 FZD5 FZD6 FZD7 FZD8 GSK3A GSK3B JUN KREMEN1 LEF1 TLE5

Column: pone.0022733.s012.doc-0-Gene_1
Genes (40): CCN4 FBXW4 LRP5 LRP6 MYC NHERF1 NKD1 NLK PITX2 PORCN PPP2CA PPP2R1A PYGO1 RHOU SENP2 SFRP1 SFRP4 SOX17 TBXT TCF7 TCF7L1 TLE1 TLE2 WIF1 WNT1 WNT10A WNT11 WNT16 WNT2 WNT2B WNT3 WNT3A WNT4 WNT5A WNT5B WNT6 WNT7A WNT7B WNT8A WNT9A

Column: pone.0022733.s017.doc-0-Gene; pone.0022733.s016.doc-0-Gene
Caption: report of the analysis can be viewed in Tables S1, S2, S3, S4, S5, **S6**  EMT Array. Changes in LIM1899 gene expression with knockdown of LGR5.(DOC)  Click here for additional data file
Genes (44): AHNAK AKT1 BMP1 BMP7 CALD1 CAMK2N1 CAV2 CDH1 CDH2 COL1A2 COL3A1 COL5A2 CTNNB1 DSC2 DSP EGFR ERBB3 ESR1 F11R FGFBP1 FN1 FOXC2 FZD7 GNG11 GSC GSK3B IGFBP4 IL1RN ILK ITGA5 ITGAV ITGB1 JAG1 KRT14 KRT19 KRT7 MAP1B MITF MMP2 MMP3 MMP9 MSN MST1R NODAL

Column: pone.0022733.s017.doc-0-Gene_1; pone.0022733.s016.doc-0-Gene_1
Caption: report of the analysis can be viewed in Tables S1, S2, S3, S4, S5, **S6**  EMT Array. Changes in LIM1899 gene expression with knockdown of LGR5.(DOC)  Click here for additional data file
Genes (39): DESI1 NOTCH1 NUDT13 OCLN PDGFRB PLEK2 PTK2 PTP4A1 RAC1 RGS2 SERPINE1 SMAD2 SNAI1 SNAI2 SNAI3 SOX10 SPARC SPP1 STAT3 STEAP1 TCF3 TCF4 TFPI2 TGFB1 TGFB2 TGFB3 TIMP1 TMEFF1 TMEM132A TSPAN13 TWIST1 VCAN VIM VPS13A WNT11 WNT5A WNT5B ZEB1 ZEB2
